Gene lists read by software from the paper's tables and supplementary files (Rummagene). Names were converted to human gene symbols, whatever the organism studied; row order is not kept.

Genes (10): MCOLN1, MCU, SLC8B1, TRPM2, TRPM3, TRPM4, TRPM5, TRPM7, TRPV1, VDAC1
Column: 98995.nxml-Table_2-Channel

Paper: PMC11947915
